Paper: PMC7317981
Gene lists read by software from the paper's tables and supplementary files (Rummagene). Names were converted to human gene symbols, whatever the organism studied; row order is not kept.

Column: FSB2-34-8367-s001.docx-0-Target
Caption: beta‐2‐microglobulin (b2m) or GAPDH were used as reference. Primer sequences are shown in Table **S1**  Supplementary Material  Click here for additional data file
Genes (14): SMAD3, GAPDH, ENTPD1, NEFL, SMAD6, SMURF1, TGFBR1, FOXP3, PMEPA1, TGFBR2, SMAD7, SOX4, SMURF2, SMAD2
